Paper: PMC5884124
Gene lists read by software from the paper's tables and supplementary files (Rummagene). Names were converted to human gene symbols, whatever the organism studied; row order is not kept.

Column: v1.xml-Table_2-Gene
Genes (15): KITLG BNC2 OPRM1 APBA2 SLC45A2 SLC24A5 HERC2 EGFR OCA2 UGT1A1 MC1R IRF4 GATA3 TYRP1 TYR
